Gene lists read by software from the paper's tables and supplementary files (Rummagene). Names were converted to human gene symbols, whatever the organism studied; row order is not kept.

Genes (31): BDH1, CTPS1, DGCR8, DYNC2I2, EIF4G1, FBF1, FBXL19, GET3, HES1, IBA57, IPO4, LSS, MYBL2, NAA40, PGD, PKMYT1, POLD1, PSMC4, PTGES2, RBM14, SCARB1, SLC27A4, SLC2A6, SLC5A6, SPTBN2, SRCAP, TOMM40, TRPM2, U2AF2, USP5, WDR62
Column: 41392_2025_2309_MOESM1_ESM.docx-1-Gene

Paper: PMC12280033
